Paper: PMC8076739
Gene lists read by software from the paper's tables and supplementary files (Rummagene). Names were converted to human gene symbols, whatever the organism studied; row order is not kept.

Column: fmed-08-637743.nxml--Primer
Caption: expression levels were quantified with the 2−ΔΔCt method. The primer sequences were listed in **Table 2**  Primer sequences for qRT-PCRDPP4GPX4GSSAKR1C1HMGCRTFRCSQLEPGDGAPDH
Genes (9): SQLE, GPX4, DPP4, GSS, TFRC, PGD, AKR1C1, HMGCR, GAPDH

Column: Table_1.XLSX-Sheet1-ACSL4
Caption: literature (9). The expression profiles of these ferroptosis-related genes were extracted from above samples (**Supplementary Table 1**)  A list of 60 ferroptosis-related genes  Click here for additional data file
Genes (59): NFS1, ACSF2, KEAP1, SAT1, TP53, STEAP3, PTGS2, DPP4, MT1G, GCLC, NOX1, NFE2L2, ALOX5, GSS, CARS1, PHKG2, GCLM, SLC7A11, GPX4, ALOX15, NCOA4, FANCD2, GOT1, ACACA, FDFT1, CBS, G6PD, PEBP1, TFRC, CISD1, IREB2, NQO1, AKR1C3, ACO1, EMC2, HMOX1, RPL8, ALOX12, AIFM2, ZEB1, HSBP1, ABCC1, HSPB1, HMGCR, CD44, AKR1C1, FTH1, CS, PGD, GLS2, ACSL3, FADS2, CRYAB, LPCAT3, AKR1C2, CHAC1, ATP5MC3, SLC1A5, SQLE
